Paper: PMC8045241
Source: Rummagene, which extracts columns of genes from supplementary tables. Genes are given as human symbols even where the study used another organism, and not in the table's order.

Column: Data_Sheet_2.docx-0-Ovarian_cancer
Caption: RAD21, TP53INP1 and YWHAZ: the data were analyzed as above but are presented as **Supplementary Tables**  Click here for additional data file
Genes (6): TP53INP1 MYC RAD21 MTDH YWHAZ CCNE2
